Source: Rummagene, which extracts columns of genes from supplementary tables. Genes are given as human symbols even where the study used another organism, and not in the table's order.

Genes (13): CAST, CAPN3, CAPN1, GAPDH, SOD2, MSTN, CAT, IL6, IL10, HK2, AKT1, SOD1, MTOR
Column: 41538_2025_490_MOESM1_ESM.pdf-2-Gene_LengthName

Paper: PMC12219840
